Paper: PMC3031258
Gene lists read by software from the paper's tables and supplementary files (Rummagene). Names were converted to human gene symbols, whatever the organism studied; row order is not kept.

Column: 1476-511X-10-8.nxml--Gene
Caption: mix kit (TianGen Biotech). The primers used for real-time PCR were listed in Table **1**  Primers used for real-time PCR analysisABCA1ABCG1SR-BIapoA-IapoA-IILCATABCG5ABCG8ABCB11ABCB4LXRαGAPDH
Genes (9): ABCA1, ABCB11, ABCB4, ABCG1, ABCG5, ABCG8, GAPDH, LCAT, SCARB1
